Paper: PMC7364212
Source: Rummagene, which extracts columns of genes from supplementary tables. Genes are given as human symbols even where the study used another organism, and not in the table's order.

Column: mSphere.00398-20-st001.xlsx-HPV16-Symbol
Genes (575): KIFC1, TPM1, SLC35A3, STK38, S100A8, GSN, DERA, PLEKHF1, ATP6V1G1, SLF2, TFB1M, KIF23, SPC24, EHD4, SPATA18, CYP4B1, PLAU, CFLAR, PTGS2, MCM2, ASF1B, TMPO, KCNIP3, INPP5D, TGFBR2, MCM4, H1-0, CDCA7, RBM12, CLCC1, MIPEP, PDGFA, IFI44, BLMH, SYNJ2BP, FBP1, LONP1, SUGCT, SLC2A3, ZNF260, SYNCRIP, WBP11, PGK2, SLC22A5, GTSE1, PLXNB1, KLK7, PLXNA3, CKLF, KLK13, RACGAP1, MT1G, CENPF, CLIP3, SNCG, CSRP2, GPN2, OIP5, PRR11, MRPL2, CKAP2L, GRB7, NPM3, DEPDC1, HEBP1, MYADM, CEBPD, RPA2, TMPRSS11D, PPP1R15A, ACAD11, HAUS1, H2BC21, GLUD1, AARS1, PSMG1, TIMELESS, TNC, EVA1A, PRB3, THEM6, DIS3L, ASPM, APOE, HSF2, SLC6A14, KLK5, SULF2, GMPS, AURKA, CENPM, IFITM1, QPCT, TGFA, CCNB1IP1, CCNF, CDKN3, DNAJC9, ATP1B1, NIBAN1, DDIT4, SPDYE1, FEZ1, BCKDHA, MRGBP, ZNF365, SNRPN, DUOXA1, GJB2, NDE1, TTPAL, RAPH1, CETN3, PAAF1, AURKB, GSTO1, ENTPD3, NUSAP1, SMC4, RBM5, CBR3, CRYAB, DLL1, KCNK12, PCED1B, BORA, VGF, OSBP2, SCARA3, NT5C2, KIF2C, LRRFIP1, TK1, TIMP2, TRIP10, HMGA1, TBC1D2, TPX2, JPT1, SDHA, TOP2B, TSPAN4, KIF4A, CALD1, CDCA3, DNMT1, LDOC1, TMEM45A, KLHL9, ZNF395, KIF20A, BTG1, METTL21A, PSMC3IP, GINS2, STX12, MTERF3, GADD45B, ANGPTL4, HIRIP3, CMTM8, RNASEH2A, PPIL3, EZH2, EXOC7, UBQLN2, HYAL1, MDC1, PCLAF, AIP, PSME3, ERAP2, CXADR, PEA15, KRT13, TUBB3, C14orf93, CHCHD4, EFEMP1, FBL, SLC35E1, TXNIP, UBE2C, FGFR3, ID3, PDHB, ZNF426, DEF6, FAM167A, RAET1G, TOP2A, OSER1, TSC22D3, PLLP, THOC6, TMEM243, BIRC5, SUV39H1, SLC37A4, ZDHHC8, E2F7, DUSP12, RFC4, IGFL2, TFDP1, CDC42EP5, PCSK5, RPS27L, CDKN1A, PKMYT1, NEK2, PABPC3, BUD23, PFKM, CDC20, MARCKSL1, C5orf34, CTSL, UHRF1, EVA1C, EBP, NIFK, SRSF4, CRELD1, SPRR2D, RPA3, AOX1, CEP55, CCND1, KIF22, IFIT1, HERC5, CTSV, BRK1, FXYD3, IRF9, KATNA1, ANXA9, TAGLN3, CDCA8, DLGAP5, LMNB2, CKS1B, KIF14, CALML4, RPL39L, FANCE, MTARC1, PTTG1, IRS2, NSMCE4A, TMEM97, TRMT5, NQO1, MUTYH, MCM3, SPESP1, HBQ1, EFNB2, CDC25A, NFE2L1, ENKD1, PDXP, EXO1, PMEPA1, LTB4R2, ZCCHC7, ANXA8L1, KIF20B, PNPLA6, TPD52L1, LFNG, PAXX, CKS2, RAD51AP1, UIMC1, CDC25C, DSN1, HAUS4, TCEA3, SCEL, DUT, DMKN, CCNB1, TIPE1, SLC43A3, RFTN1, RASIP1, ZNF362, ANKRD9, DDX59, PRICKLE1, GSR, NCAPD2, MIS18BP1, TUBB2A, IFITM2, PLK4, NEMP1, CD59, P4HTM, CEP15, ULBP2, FLNC, CHEK1, MTFP1, HAUS8, MCM7, HYAL3, DEFB103A, TP53INP1, HLTF, DDX60, DCPS, NDUFB5, ALDH1A2, SYK, PON2, HIGD1A, EEF1A2, SGK1, FBXO5, C1orf74, LGALSL, ESD, LAGE3, BUB1, IL32, SNRPB, S100A4, HNRNPD, PSMB1, IRF2BP2, DRAM1, TFAM, CENPE, CCDC34, TYMS, CKAP5, ZMAT3, MACROD1, TM7SF2, POLE2, MMP10, ANXA3, PIGM, NUCKS1, GLE1, FBXL18, NAA15, IFNGR2, CDKN1B, TACC1, CENPV, ATP13A2, PRC1, DEDD2, HYLS1, IGF2R, CCDC9B, HACL2, WWC1, CCND2, E2F2, KRT16, FILIP1L, FEN1, KDELR3, MYCN, ZWINT, MACROH2A2, FNBP4, SLC7A8, PLA2G7, IL36G, NTM, FAM13B, IFI16, PRIM1, MAP2, ANXA2, PRB1, ADGRG1, H4C3, FANCG, VAPA, HROB, SAE1, ASB13, SH3RF1, RTTN, PBK, H2BC5, CWH43, CDC45, EPS8L1, DDIAS, HMMR, HSPB8, GAD1, GINS3, SGO2, KHDRBS3, SKP2, JUN, SERPINE2, RPL36A, MRPS6, KRTDAP, RMI2, MCM6, SF3A3, DUSP3, GSTO2, NXT1, STAT1, RARS2, RHOV, KDSR, SLMAP, CST6, SOX9, KLK6, RRM1, KNTC1, RRM2, RAET1L, ENDOD1, PARP1, PRB2, PLOD2, CGB8, CDK2, WTAP, ZCWPW1, AHNAK2, BCL2L12, RFC3, EFR3A, MAP7D2, ENOSF1, HSPA5, NR2F2, UQCRC1, SCAP, WEE1, FKBP5, ARFGAP3, CNTN1, TACC3, TTK, RAB25, CENPA, UNG, WSB1, DSC2, BCCIP, PSTK, MTRF1L, DHRS11, NUF2, SERPINB1, HMGB2, IFI6, MID1IP1, MELK, KIF11, IFITM3, LCN2, MAD2L1, EXOSC9, IRF6, POLA2, LACTB2, KRT77, SERPINE1, DYRK2, KLK8, OASL, CDC25B, AKR1C3, PGD, VHL, UBE2T, CAVIN3, VIM, STIL, SERPINB3, PLGRKT, CD24, ELL2, TUFT1, RAD23A, DYSF, SAPCD2, GPX3, KRTCAP3, CCNA2, H2AC6, CCNB2, NCAPG2, HLA-A, NIPAL4, ATAD2, LMNB1, NMU, SPRR2E, LAMA2, ATP12A, KRT19, MSH6, WDR1, SPRR2A, PRAG1, ANLN, CDCA4, DECR1, UBR7, DUOX1, HFE, PI3, TRIP13, MIB2, MCM5, HES2, CDCA2, UBA52, DNAJB6, NOTCH1, DCBLD2, CDT1, ANXA11, MACROH2A1, DUSP10, CDCA5, KAT8, PPTC7, IVL, SERPINB13, ARG2, SYTL4, ACOX2, SFRP1, SLC5A1, NLRP2, STX6, HJURP, SNX2, OAS3, NCAPG, NUP85, IRF7, RASA1, ACAT2, CDK1, SOCS4, SH3KBP1, IER3, FAHD1, ARIH2, RFC5, LSM2, TPR, BTG2, CEMIP2, NT5C3A, HS3ST1, DAPP1, ATF3, HMGN2, SPRR2F, CENPN, FBLN1, GLS, NDRG2

Column: mSphere.00398-20-st001.xlsx-HPV38-Symbol
Genes (283): PDHB, DRAM1, KIF14, RPUSD3, MIB2, STING1, NRIP1, ETS2, GNB1L, ENOSF1, MRPL33, BCKDHA, HSPA5, DUSP10, ADRB2, CDC25B, SGK1, RPL28, DEPDC1, LONP1, KRTCAP3, ALOX15B, PRB2, KATNA1, PABPC3, TOR1AIP1, IER3, RRP15, TCF25, PCED1B, UBP1, UROD, NAA15, DCBLD2, DBNL, HMMR, DECR1, IFITM2, IER5, KLK7, KDELR2, SLC39A14, HMGN2, CEP55, TGFBR2, ATAD2, ADAMTS1, PSME3, SPHK1, ABCE1, APEH, ME2, BUB1, ATP13A2, SLC1A5, CCNB1IP1, SUGCT, ALDH1A2, CEACAM6, PGK2, CYP26B1, LGALSL, AHNAK2, ZNF365, ZCCHC7, IFITM1, MAFB, DLGAP5, HES2, CD59, ANXA11, SULF2, PKP2, RAET1G, MYO18A, ACOT11, PLOD2, HYAL1, NSMCE4A, NR2F2, TYMS, BMP2K, ZDHHC8, TBC1D2, ADGRG1, CMTM7, MTAP, IL36G, OASL, METTL1, MMP10, HNRNPD, NET1, SOD2, CEP15, ANXA9, KLHL21, SMIM3, XDH, TUBB3, FGFR3, PRB1, CDC45, EBP, EDN1, UGT1A6, MACROH2A2, RHOV, IRS2, PPP2R2B, ATP12A, AHNAK, NDRG1, PXDN, E2F7, GAD1, NLRX1, ASAP3, CTXN1, PFKFB3, RBMS1, IFNGR2, POLA2, KRTDAP, PDE12, CALML5, GAMT, MACROD1, KLC1, NIPAL4, ATG7, FAM13B, KRT19, MLLT6, SPRR2A, ADAMTSL4, VAPA, EFEMP1, CEBPD, MYCN, SH3BGRL2, ACAD11, INPP4B, NDRG2, FYCO1, KRT13, DERA, KLK8, WWC1, SLC16A9, PRC1, PNPLA6, ATF3, NCCRP1, LAYN, SETDB2, CRACDL, PLLP, DPYSL2, SPRR2D, FAHD1, IFITM3, SLC3A2, SERPINB13, CCDC9B, ADORA2B, NFIB, MIDEAS, CYP4F11, FEZ1, FRMD6, MIS18BP1, FLNC, SLC39A8, ANG, ANXA3, HCFC1R1, PPP1R15A, SERPINE2, TUFT1, SYTL1, PRB3, CALB2, PLA2G7, ADSS1, EEF1A2, SLC5A1, SH2B3, GSDMD, CAV1, MYH10, BTG1, MED10, SERPINE1, TYK2, KRT77, LAMA2, CCNB2, IRF6, ADAP2, FILIP1L, PHLDB1, PCSK5, DUSP1, GLDC, TXNIP, EZR, MACROH2A1, RPL17, INPP5D, PRCP, ELL2, CD68, ABI3BP, TFB1M, NTM, SOCS4, ARFGAP3, VIM, CDC42EP5, DLL1, CTSV, JUN, HSPH1, LYAR, CAVIN3, CA12, NIFK, RPL34, SNCG, FNBP4, FERMT2, MT1A, ARHGDIB, PI3, CSRNP1, IVL, NOTCH1, DUSP12, RAPH1, UBE2T, WDR18, FBLN1, LFNG, BBX, SH3KBP1, RYBP, EFNB2, SPRR2E, TFB2M, ZNF362, GADD45B, BCCIP, PTGS2, AGO2, ADM, LDOC1, ANLN, ID3, XYLT2, MARS2, MST1R, NUSAP1, MTMR4, WWP2, S100P, EVI5L, BCL2L1, ACAT2, SYVN1, ANXA8L1, PBK, TRMT5, GBP6, SYTL4, EDEM1, CCND2, S100A4, DUOX1, TNC, TCEA2, GSN, SH3RF1

Column: mSphere.00398-20-st001.xlsx-HPV49-Symbol
Genes (365): CRACDL, INPP4B, PLK4, DMKN, RFC4, CDT1, S100A4, RPA3, KIF20A, FANCG, EXOSC9, RPUSD3, SOCS4, ANGPTL4, DHRS11, MCM3, JPT1, ADGRE2, FXYD3, CYBA, EVI5L, RBM12, PTGS2, TMPO, CD59, BIRC5, PBK, FILIP1L, TACC3, PLXNB1, ASAP2, SCEL, TFAM, TMEM132A, BTG2, RPA2, NT5C3A, CEMIP2, LTB4R2, RBM5, CA12, TNC, PLAT, TRAK1, CKAP5, CCNF, STING1, UBE2T, SUV39H1, IL32, HAUS4, CENPM, MTAP, CYP4F11, CCNB1IP1, CEP15, DDX39A, KIFC1, H4C3, ELL2, DAPP1, PMEPA1, GTSE1, MARCKSL1, LSM2, DNMT1, KLK5, CBS, HEBP1, MMP10, TUBB2A, MCM6, BLMH, PLA2G7, BUB1, FAHD1, CKS2, EFEMP1, ASAP3, CTXN1, SUGCT, IVL, FBLN1, RPL39L, AURKB, PRB1, CDC45, KRTCAP3, EVA1C, SNRNP40, IFITM1, PNPLA6, CSRP2, CDKN3, MCM2, UGT1A6, CENPV, POLE2, GLS, GINS3, ID3, HJURP, YPEL5, GSR, C1orf74, HMGB2, GADD45A, SNCG, DNAJB6, NIFK, ARFGAP3, FYCO1, SPC24, EPS8L1, ARMCX6, PRSS22, MARS2, IMPDH1, FBXO5, MAD2L1, RACGAP1, GAD1, KLK8, RPL36A, UNG, HROB, UBE2C, GPRC5A, TPD52L1, UHRF1, BCCIP, DPYSL2, ALDH1A2, RBM14, TOMM40, SPDYE1, SERPINE1, DIS3L, SNRPN, KIF11, KIF14, PRB3, MCM4, AGPAT5, LIMCH1, MXD4, MTARC1, COX10, HMMR, TP53INP1, PRMT6, LEPROT, HSPB8, DUSP12, NCAPD2, CENPA, HLA-A, CST6, PSMG1, RRM2, CCNA2, NUSAP1, MTERF3, CCDC9B, ISM1, MIB2, KATNA1, RHBDF1, RAD51AP1, EVA1A, ARMCX2, TK1, PI3, ASB13, H2BC5, MT1A, RRM1, PCSK5, PRB2, MSH6, SPRR2E, TSPAN4, PSMD6, ULBP2, SRSF6, CFLAR, PARP1, TXNDC5, LYAR, MRPL2, PTTG1, SPESP1, CDC20, STC2, HNRNPD, KRT77, SMC4, OR4K15, BNIP3L, CDA, SAPCD2, SYK, TIMELESS, H2AC6, SLC25A23, PRC1, KRT13, HAUS8, TGFBR2, ATP13A2, BRI3BP, CMTM8, ELOVL4, DDIAS, DUSP3, CLCC1, EBP, ADIRF, RFC5, FEN1, TFDP1, PTPRM, DUOX1, RFC3, ADSS1, SIK1, SDHA, TUFT1, FBL, FANCE, CDCA7, CTNNAL1, ITGA2, SLC1A5, LCN2, HES2, CDC25A, PLAU, EXO1, NAA15, POLA2, BCAT1, APOE, CEBPD, TFB2M, PXDN, TUBB3, CDC40, MCM7, DBNDD1, TMPRSS11D, SKP2, SYVN1, CDCA2, WEE1, KIF2C, SGK1, GPX3, TTK, HPRT1, CDCA5, DEPDC1, CDK1, ADAP2, PSMC3IP, OIP5, TYMS, SRSF4, MRGBP, LAYN, LMNB2, RHOV, NPM3, HES4, STAT2, SLC39A8, NDRG2, NDUFB5, SRSF1, ADGRG1, MCM5, GSN, NRBP2, ENKD1, CDK2, LTBP4, MARF1, MELK, NXT1, IL36G, WBP11, ARG2, DNAJC9, INPP5D, AURKA, THOC6, CEP55, CDCA4, CTSV, VIM, NCAPG, TNIP1, DLGAP5, EDN1, NUP35, SPRR2F, MT1X, KLK7, SPRR2D, SH3KBP1, TMEM97, SYTL4, ABCE1, GBP6, ANXA9, RRP15, CENPN, CAVIN3, KNTC1, PTGS1, MACROH2A1, CAPN12, SH3BGRL2, LDOC1, FLNB, ZNF365, TIMP2, SQLE, CCNB2, CDC42EP5, LAMB1, PRIM1, VAPA, KIF4A, RPF2, CKAP2L, DHX9, IGFBP6, ACOX2, ANXA8L1, PGK2, POLR1E, BTG1, KRT16, PDGFA, CDCA8, SPRR2A, H2AC18, PABPC3, ALOX15B, PAGR1, ASF1B, ASPM, MAP7D2, DEF8, PDXP, NCCRP1, TOP2A, HSPA5, CHEK1, GINS2, METTL1, ALDH1A3, DUT, ATAD2

Column: mSphere.00398-20-st001.xlsx-HPV75-Symbol
Genes (1111): RAB11A, HIRIP3, TSC22D3, CTSL, CCNA2, KREMEN2, TCEA3, NXT1, RNF144B, CALML5, SH3BGRL, DOCK11, SYT7, KIF14, ARFGAP3, KRT16, FBXL2, CTPS1, PRIM1, CALB2, NET1, TMEM40, SLC1A5, ARHGDIB, CAT, GBP6, MKRN2, CDCA4, CALM1, TLCD5, SIK1, C1orf74, TATDN2, ZCCHC7, GTPBP3, THBS1, AURKB, CHEK1, FKBP11, TIPE1, HYLS1, MUC16, TNK2, ICAM3, CD59, ZNF362, E2F2, RHBDD1, PLXDC2, EMP1, TGFBR3, GPX4, MLLT6, HK1, FKBP5, TOP2B, WASHC5, CKS2, CLDN7, HES5, SCML1, TTPAL, OAS3, PRC1, HPGD, DNMT1, GMPPB, VGLL4, CYP26B1, AIP, DTX2, EZR, UROS, TMEM158, TMED1, TP53I3, CYP4F11, BGN, MRGBP, OSBP, PCSK5, DYNLL1, SLC37A4, M6PR, UPRT, OAS2, RHOA, ATP13A2, ABCG1, HJURP, CTNNAL1, UBE2E1, KNTC1, CDK19, HES2, PSMC3IP, H2BC21, SAFB, MTMR10, ZFHX3, PI3, EDEM1, AHNAK, SPRR2E, HCFC1R1, PARP8, PLAU, CAPN12, LRG1, EMG1, PER2, COX7A2, SRSF2, CEP44, ABCF2, TNC, EIF4A2, MAP2, HMGCS1, PRB2, ACAT2, SH3RF1, TIMP2, ADAMTS1, ENDOD1, COA3, ALDH6A1, PHF21A, IFNGR2, SRSF5, NT5C2, NR1H3, RWDD1, RRAGB, SNRPN, SERPINB13, SERPINB1, CEP55, UIMC1, SMAP1, GALK2, HYAL2, TCFL5, GTF2H5, RASSF1, FOS, YIF1B, FERRY3, LGALS7B, RTTN, PLEKHA7, OR4K15, NT5E, ALOX15B, ZMAT3, CD24, HROB, SPHK1, AAGAB, INTS10, YARS2, CEP15, ISM1, SERPINH1, PAAF1, DHX30, JPT1, ANXA2R, HES4, CSTF3, MYO6, KLC1, SUGP2, MSH6, FOXK1, CDCA5, HAUS8, CXCL6, PDSS2, PSENEN, TIMCC, ZNF207, LACTB2, CENPV, TTC39C, ADSS1, VIM, CLDND2, SLC39A8, FBP1, KRT77, ARHGEF3, VWA5A, PRDX2, CCNB1, ACOX1, BORA, TGFBR2, IFIT1, CKAP2, DNASE2, ASB13, ELP2, SRGN, MST1R, ARHGEF37, NKAIN2, TP53INP1, TRAF3IP2, CXCL14, RAB11FIP1, SAP30, SMC4, CENPA, TPM2, MPRIP, MTERF3, LIX1L, PDCD2, PXDN, FILIP1L, APCDD1L, SLC6A14, QPRT, STC2, HERC5, POLE2, RPL15, CHFR, CHPT1, TGFA, SUV39H1, UBE2C, PPP3CB, UROD, CCND2, MAL2, APP, LEPROT, RFTN1, TCP1, NUF2, HSPA4, DERA, COPS8, IFI6, CMBL, KAT8, TTC32, ARHGEF16, MED22, DENR, DDX59, IFI44, OCEL1, GUCA1B, MZF1, PMEPA1, ASCC3, PDCD6IP, HEBP1, IGFL2, CD9, ID3, DPY19L1, CDR2L, IMPA2, TPD52L1, CASZ1, KRT13, PTGS1, PLXNA3, MDC1, ACOT11, CHIC2, RASL11B, GNB1L, HACL2, CEMIP2, TP53I13, ZP3, SLC25A4, SFRP1, WTAP, ALDOC, DCBLD2, STX3, SCAP, RRM1, SOCS4, IRX3, MAPK13, ATXN7L3B, DHCR7, LSM2, TWSG1, ANG, FANCG, TRAK1, GADD45B, DNM1L, PLA2G7, EVA1C, EFNB2, FAM89A, MRPL2, MARCHF4, PRB3, KAT2B, GLO1, TFCP2L1, NLRP2, GPX8, DUOX1, NEK2, BCKDHA, CARM1, PTTG1, RPS15, EGFR, HSPA8, AOX1, SYNCRIP, DMBT1, KIF4A, MAGEE1, ASAP3, LTBP4, NR2F2, CEACAM6, CKAP5, UBE2T, ELF4, GAPDH, MTSS1, BRAT1, SLC35A3, KIF11, CMAS, KRT8, HDDC2, GPD1L, MUC1, STK38, MVB12A, PDE12, ARMCX3, SOX9, TICAM2, ZNF322, ADGRL2, MAOA, PARP1, SPDYE1, SNURF, KLK8, C14orf93, TRIR, PNPLA6, TPMT, AKR1C2, DBP, CREB3L2, SLC25A13, PSMD1, UBB, ALKBH2, IGF2R, CRYAB, PDXP, ENC1, NCAPG, TPX2, LRRFIP2, POLRMT, KRT4, RANBP3, IL32, POLR2L, PDHB, ENTR1, FOXO4, PTPN22, ZDHHC3, COX10, KCNS3, ZUP1, LAGE3, TIMP3, CCNB2, GRAMD1A, TRIM29, AP1M1, LSM7, SNCG, MYD88, CYP24A1, SRSF4, RPL32, CAVIN2, ABI3BP, WDR18, SLC7A8, RPS26, PGK2, FANCE, SULF2, ADGRG6, LEPR, CHMP2B, MUTYH, EVPL, ITPRIPL2, AURKA, HSPB8, PTHLH, CBX6, EIF4G2, LMBRD1, MVD, CDA, OSBPL5, CD109, NUAK1, APOE, AHNAK2, TPGS2, RBM47, DDX47, ULBP2, CKS1B, COQ8A, GTF2H4, CDCP1, GID8, GJB4, HS6ST2, TMEM45B, KCNIP3, RGS20, RAB25, CMTM7, ALKBH7, TRMT11, SQLE, HNRNPM, CXXC5, LPAR6, ZCWPW1, KDSR, C1orf116, UBR7, STAT1, GMPS, IFI16, ANXA9, NUSAP1, RAET1G, MID1IP1, ADGRE2, ASF1B, LGALSL, CCNC, WLS, EPS8L1, RFC5, CKAP2L, SAMD9, SLC44A2, KPNA4, DNAJB9, MAD2L1, CDC45, ARG2, STIL, PTGS2, DDX39A, RPUSD3, SERPINB7, UBE2E2, KIF20B, PPP1R14C, FBL, RPL28, THNSL1, DEF6, NSMCE4A, PRICKLE2, PKP2, MAP3K7, TUBA1C, CPAP, SPCS3, MIDEAS, IP6K1, RILPL2, TMEM259, PTPN1, CDKN3, YTHDC1, GPRC5A, KIF22, DUSP3, CHMP4B, TRIB3, CGB5, GTSE1, CBR3, OIP5, GLUD1, TAGLN3, CTTN, POR, ZNF544, ITGB1, FAM13B, A2ML1, CCDC34, DUT, SNX2, DR1, CLIC3, TNIP1, TM7SF2, MACROD1, MELK, SYBU, HMGB2, SYNJ2BP, VCL, CBS, HOMER2, AARS1, NIBAN2, LONP1, ETS2, CAVIN3, UPK3BL1, SLMAP, PCED1B, NPC1, COX20, GAD1, CALU, POLR3GL, RAI14, CDC20, PRSS27, PPP1R15A, RBMS1, SH2B3, SERPINB2, RRP15, DDIT3, SUGCT, DLK2, ADCY6, PRCP, OSER1, EPAS1, BLOC1S5, ELOVL4, ARHGEF18, DLL1, CCL5, NRG1, TIMELESS, CGB8, ANLN, JUN, CCNF, IER3, NDUFAF3, MDK, LAMB1, KLHL12, RASIP1, PPTC7, NCAPD2, IVL, GSTO2, ITGA2, DUSP10, ADIRF, TMEM91, HSPA5, SYVN1, RPA2, CALML4, KLK5, GRK2, EXOC7, PLXNB1, WDR6, BLMH, KRTCAP3, ENOSF1, TMEM97, EPHX3, KLK11, PIGM, SCARA3, CBR1, BBS2, BTBD2, TM4SF1, HYAL1, AKR1A1, PDGFA, EMILIN2, SMIM3, SDHA, IMPDH1, CPM, PHLDA1, UHRF1, DBNL, BIRC5, IFIT2, METTL21A, SIN3A, EEF2K, UBP1, HBQ1, KITLG, ACTR1A, IL36G, CD44, YBX3, LGALS7, ADGRG1, MARCKSL1, NT5C3A, PPP1R14A, HTATIP2, PARPBP, PLEKHF1, TACC3, PRRG2, SRSF6, SLC5A1, ADGRF1, CAV1, DHRS11, SCCPDH, CDC25B, HS3ST1, NPM3, RYBP, MARF1, CSRP1, MSI2, FYCO1, EFEMP1, SLF2, CLDN1, CTDSPL, SRI, BID, SLC22A5, SGK1, DNAJB6, CYP4B1, FAM3C, VAT1, ATG7, MICOS13, TYMS, ASPM, BOD1, RHOV, PANX2, BAMBI, OAF, ENTREP3, SC5D, DLC1, CDC42EP5, GNAI2, PNLIPRP3, CEACAM1, THOC7, ABR, SMARCC1, YJU2B, IFITM3, PPT1, PABPC3, HS3ST3A1, UBA52, CDH1, LGALS3BP, PLLP, CCDC71, KIF20A, RNASET2, MTHFD1L, TDG, PLD6, LAYN, EFR3A, CCDC14, CDK2, NYNRIN, KLHL9, PBK, CMC1, SIX5, PPIL3, NFATC2IP, CSRP2, MPC1, MOCOS, ID1, GAMT, PLGRKT, BCAT1, UGT1A6, THBD, CETN3, NDRG2, CGN, PLAT, KLK10, CD58, PAFAH1B1, LTBR, MIEF1, P2RY11, NCOA3, SPSB3, NDUFB5, LOX, CREB1, SMARCA1, SLC47A1, CDKN2B, TUFT1, POLR1H, BTG1, XDH, TYK2, TRIP10, THOC6, WEE1, MYO5C, ANXA8L1, ARHGEF19, WBP11, CTXN1, RPL36A, RRAGA, TMEM45A, MTRF1L, STRAP, INPP4B, CD320, KIF2C, SLPI, DEFB103A, DSN1, SMAGP, KIFC1, TOP2A, PTPRU, HYAL3, TTK, ATF3, BCL2L12, PPL, TSPYL1, RNASEH2A, DDIT4, PRAG1, RPS6, ATP6V0A1, MAP7, RAET1L, LIPG, SKP2, RHCG, ASPSCR1, SLC25A23, CMTM6, KDELR2, CDCA2, STAT2, HMGN2, PHGDH, NIBAN1, EWSR1, CCDC9B, LRRFIP1, KLK13, SCEL, C5orf34, RAD23A, KRT19, OSTC, PPP1CB, SPRR2D, NEMP1, PFKM, B9D2, DDX60, CLIP3, SLC25A28, IRF9, TK1, ARMCX2, STING1, ZNF467, NECAP1, ADM, CRISPLD2, A4GALT, FAHD1, REV1, ENKD1, HIGD1A, SOD2, ARPC4, MCEE, FNBP4, ZBED5, SYTL4, ZNF365, TRERF1, KCNK12, ZFP36, KLF9, HMMR, PSME3, LCN2, HMGN4, ZNF260, HOXA5, KRT80, DYSF, CXCL16, CMTM8, RNF135, EEF1A2, CTSB, MGMT, SVIL, WSB1, PSIP1, SPINK5, MTMR4, PGD, CA12, SREBF1, GLE1, WDR77, DEPDC1, KIF1B, SLC44A3, RASA1, CTSC, RAMP1, CD68, ACAA1, CCND1, CRACDL, DPYSL2, IL18, HAUS4, RFC4, EVI5L, GSPT2, MALL, MFNG, PRMT6, PIN1, CENPF, MARCKS, CYB561D2, PLEKHA2, CDK2AP2, ARMCX6, BUB1, ARIH2, CIMAP1D, BRK1, CTSV, CCNB1IP1, HAUS1, EXO1, RPA3, DNAJB1, SH3BGRL2, SUMF1, LYRM2, USP36, ACOX2, DYRK2, MTHFD2, CDC25C, FXR1, WDR54, TJAP1, RACGAP1, CDS1, DUOXA1, LARP1B, NRCAM, CITED2, TSPAN4, RBM12, GSTO1, NCCRP1, SPCS1, SF3B5, ME2, ST3GAL3, ECI2, AVPI1, LDOC1, RBM5, CENPM, SEZ6L2, CALD1, WDR1, STX6, SGO2, CFLAR, CTNNB1, MKNK2, COLGALT1, LMNB2, AKR1C4, PEA15, TMA7, ZGPAT, DIS3L, CTNNBIP1, SLC35E1, FXYD3, IRF6, CLASP2, TCEA2, TXNDC5, ALDH1A3, ATP12A, RMI1, FBXL18, ANXA11, CXADR, CNTN1, FAM120B, DUSP1, NICN1, CYB5R2, SLC39A14, ALPK1, MYH10, UBE2H, ADAMTSL4, GALNT5, AXL, S100A4, CENPN, MRPS6, DAPP1, GSR, MED16, CENPE, PPFIBP1, APEH, DHPS, ISG15, SORT1, NDUFS7, SNAPC2, VGF, CLDN15, MMP10, IRS2, CDT1, JADE1, MAP3K20, POLR3H, SPIRE1, SPC24, RUMY4, SERPINB3, TUSC3, EDN1, QPCT, COMMD9, RNASE4, SYTL3, IFITM1, PON2, CKLF, STX12, CGGBP1, EVA1A, ALDH3B2, DMKN, ANKLE2, TADA1, OXSR1, GNG10, TRIM47, APBB3, MYL12A, MSRA, PCSK9, SRSF1, CDCA3, ANXA2, KDELR3, BORCS7, SETDB2, CWH43, LRP3, YPEL2, NME4, KLK6, HSF2, BRPF1, PLCD1, TSPAN7, RARRES1, TMEM243, PAN2, PLOD2, PRICKLE1, BCCIP, DBNDD1, PTPRM, GSDMD, MYC, AP1S2, CST6, PLAAT3, LIMCH1, OASL, ANKRD9, EEF1A1, ACLY, TIGAR, IRF7, TUBB2A, S100P, UQCRC1, ATAD2, CDCA8, FZD2, CXCL1, UQCC5, PLK4, SACK1C, VHL, DEK, NQO1, CDK1, CLEC16A, PURB, EPN3, TUBB2B, PHLDB1, DRC9, FLNB, GSN, RAPH1, RPL39L, WWC1, RARS2, DEDD2, MRPL33, ENTPD3, SLC20A2, KLK7, PSMD6, BNIP3L, MTAP, MCM7, GRB7, DSC2, MAPKAPK3, SCD5, MACROH2A1, NUCKS1, NUCB2, SLC27A3, PSTK, CEBPD, ZNF395, SFT2D1, ARHGAP27, BCL2L1, PHB1, KRTDAP, ADAP2, ARHGAP32, ZSCAN18, MIB2, TPM1, H2AC6, WNK1, SAPCD2, LAMA2, RPL34, PRB1, DLGAP5, TXNIP, TUBB3, BTG2

Column: mSphere.00398-20-st001.xlsx-HPV76-Symbol
Genes (271): ECI2, KLK13, SH2B3, KRT19, SPRR2A, MAP2, SIK1, OIP5, FLNC, GADD45A, CALML5, NUSAP1, PLK4, LSM2, CDC25C, TM7SF2, SH3RF1, CKS2, MIB2, ARHGDIB, TUBA1C, HSPB8, TIMELESS, TP53I3, TIMP2, GBP6, SUV39H1, CGB5, SPRR1A, NCAPD2, RHCG, ASAP2, CTSC, ASAP3, KCNK12, CKAP5, CDC45, IGFL2, ARHGEF19, THBS1, PTGS2, CKAP2L, PDGFA, PABPC3, IER3, SCARA3, CDA, SGK1, FILIP1L, UGT1A6, TACC3, JPT1, TAGLN3, CA12, H2BC21, PMEPA1, HES2, EFEMP1, LRG1, CASP1, RPA3, CEMIP2, CENPE, RFC4, SLC2A12, RAD51AP1, DMKN, ENKD1, CDKN3, NEK2, KIF11, SERPINE1, DUT, ST6GALNAC2, NEMP1, FANCG, LXN, CD59, ASPM, CALB2, ALDH3B2, ATP13A2, PTGS1, GLE1, CRIP2, CBS, MIS18BP1, UBA52, DLL1, DEPDC1, P4HTM, IVL, ME2, PSIP1, PORCN, TYMS, PRB1, RRAGA, UNG, DLK2, EVA1A, NOXO1, RBBP8, TUFT1, CTNNAL1, PLLP, TRIR, KNTC1, EDN1, CAVIN3, CENPV, SDHA, SLC22A5, TUBB2A, RGCC, KLHL12, CSRP2, CDK2, CD68, MVD, SLC39A8, PGK2, ANXA11, JUN, AR, CLIP3, ANLN, STC2, MDC1, PLEKHA2, PBK, CHPT1, FGFR3, ARMCX3, ACAT2, SMC4, S100A4, CENPN, CMTM6, FAM13B, MXD4, UBE2C, MCM7, MARF1, SRSF4, CHIC2, CTSV, ELOVL4, AURKB, CDS1, APOE, KRT81, BIRC5, RPL39L, HMMR, DOCK11, SUGCT, SMARCA1, SLC5A1, HERC5, BTG1, TUBB3, CYP4V2, RHOV, KRTDAP, DNAJB6, GSPT2, MT1X, BRPF1, ADSS1, CYP4F11, MT1E, PI3, ZNF365, GADD45B, KRT77, OSBP2, MARCKSL1, LOX, C1orf74, AOX1, EXO1, CXCL16, SERPINE2, A4GALT, HNRNPD, MMP10, MUC1, PRC1, VIM, SACK1C, HOXA5, SNX2, LGALSL, SQLE, METTL1, WNT10A, NRCAM, MCM6, SPESP1, KRT16, DTX2, CDC42EP5, FBLN1, BUB1, KLK5, KIF14, TMEM40, CDK1, DLGAP5, CENPM, TMEM243, PSENEN, AXL, RGS2, FBP1, PAAF1, ATP1B1, CYBA, HES5, IFNGR2, NCAPG, DRAM1, HS6ST2, EEF1A2, CEP55, H2AC6, GAMT, SCEL, ANXA8L1, MT1A, DEFB103A, ADGRL2, CRYAB, ADAMTS1, TMEM45A, CCN6, KRT13, POR, MSH6, CCNB1, SERPINB3, MAGED1, DEK, UBB, KIF20A, GPX3, FLNB, PURB, DHCR7, ACLY, TUSC3, IRF6, CWH43, ANGPTL4, GSN, GLDC, CCND2, RFC5, CCNB2, PHLDB1, SPC24, STK32B, CDC25B, IL36G, PRB2, CGB8, CPNE4, EPHX3, GLS, CASZ1

Column: mSphere.00398-20-st001.xlsx-HPV115-Symbol
Genes (515): GLDC, SYTL4, MID1IP1, H2AC6, CYP4B1, H2AC18, EGFLAM, BLMH, THBD, TXNIP, EZR, AXL, MLLT6, GAPDH, SLC22A5, CCNB1IP1, CDC42EP5, GSDMD, MTSS1, ZNF362, ANGPTL4, SYNCRIP, RPA3, ACTR1A, ASAP2, TNC, SLC25A4, PRSS22, IRF7, UNG, PTTG1, GTF2H5, SIX5, BRPF1, CDKN2A, CENPA, POR, TPGS2, PAN2, CDC45, EHBP1L1, KDSR, GAMT, UBB, ASPSCR1, PNLIPRP3, GABRE, SNX2, AIP, SPIN4, DDX60, SMARCA1, CETN3, CPM, DMKN, CSRP1, AMT, ACAT2, CRABP2, MVB12A, SYTL1, PLOD2, DYNLRB1, OSER1, RAB32, CD59, PTGS1, CALML3, PPP1R15A, ELOVL4, IGFBP6, CAT, KCNS3, TSPYL1, MUTYH, IRX3, TIMP2, ARHGDIB, PBK, BID, DHRS9, IGFL2, SOD2, FANCG, APBB3, ADGRG6, DHRS11, SCNN1B, CTSL, CRACDL, ADSS1, CDCA3, KRT8, NETO2, CPNE4, ATF3, KRT19, HSD11B2, EIF4A2, PPIL3, H4C14, CCNB2, LIMCH1, ANKRD9, FLNC, NUSAP1, ENKD1, PTHLH, CDK1, TRIP10, LTV1, ARHGEF16, PDSS2, SGK1, EGR1, ID3, PSME3, MTRF1L, MSH6, CTXN1, CYP4F11, HYAL1, TMEM45A, GRB7, SFT2D1, RPS6, CALM1, DEK, PDCD2, MANSC1, KDELR3, LMBRD1, SPG11, DEF6, DTX2, MAOA, CHPT1, E2F2, TMX2, CEP55, UBA52, NT5E, MTHFD1L, ZNF260, RFC5, CENPN, CLDN15, SLC39A8, WWC1, GJB2, EVA1A, SLC35A3, ZNF544, TSPAN4, PRICKLE1, ARHGEF19, NFIX, ALDH3B2, HBQ1, FOS, TFB1M, HLA-A, FXYD3, HS6ST2, MTAP, HMGB2, RRAGA, SNX3, SCARB1, FBXL2, JPT1, CRELD1, MVD, OAS3, SLC5A1, TMEM45B, MPC1, SF3B5, VIM, FAM120B, NDRG4, HMGCS1, SH3BGRL2, RPF2, TRIR, MACROD1, PRPF3, ZFP36, TPM1, IVL, PEA15, MED24, CITED2, IL32, TUSC3, BAMBI, NCAPD2, DHPS, PSMB1, KRT77, CDC25C, ENTPD3, PHB1, FLNB, SRSF4, ARMCX2, SPCS3, WDFY1, DLGAP5, TMEM243, APOE, TCP1, PLAT, ABCG1, GRAMD1A, IFNGR1, ULBP2, ADGRL2, FAM13B, MMP10, FOXO4, CKAP2L, TPM2, HSPA8, DEFB103A, FANCE, HERC5, TUBB3, MAP7, SPRR2E, RPL34, KCNK12, RRP15, POLR3H, TPMT, SFRP1, CCND2, FEZ1, CD44, HSPA4L, CTSV, PXDN, GPX3, CTDSP2, EDN1, RMI2, CENPM, SMC4, MARCKSL1, HDDC2, RAP1GAP, PRB2, RAPGEFL1, IRF2BP2, KLHL9, WEE1, ADM, PGM3, RPL39L, ZUP1, SNRNP25, RHBDF2, CDKN3, KIF2C, RARS2, VCL, CEMIP2, KAT8, ASPM, RHOV, COX20, MTHFD2, PFKFB3, KLK9, PHLDA1, POLR2L, CTTN, SLC1A5, FOSB, BTG1, FOXQ1, DEPDC1, CD24, STX6, FBLN1, JUN, H2BC5, WDR77, GAL, HMGN2, AURKB, H1-2, NFIB, ANLN, WTAP, PPP2R2B, DOCK11, SPC24, POLR3G, CEACAM5, FXR1, SLC16A5, ZNF365, SULF2, TRMT11, NFATC2IP, C1orf74, EEF1A2, DRAM1, MRPL18, TYMS, GNE, DDIT3, PAAF1, HIRIP3, GALNT5, RBM47, CLIP3, B4GALT4, TP53I3, ANG, PDXP, ODC1, PLLP, MLLT11, PGK2, GAD1, RPL28, SAA4, CD68, XDH, GSTO2, TCEA2, STAT2, CMTM7, EPAS1, NIFK, CLIC3, EXD2, DYSF, TMEM91, DEDD2, HAUS4, SERPINE2, ANXA2R, HS3ST1, DBP, CAPN12, CDKN1A, KLF4, SLF2, CALD1, SRSF6, OCEL1, MCM7, IP6K1, RNF135, IGF2R, TUFT1, LRP3, DHCR7, KLK6, NRCAM, CKAP5, NDE1, TUBA1C, SMAP1, KIF14, KIF1B, DBNDD1, SYVN1, BUB1, IRF9, S100A4, IFI44, EFEMP1, IRX5, PURB, P4HTM, SPHK1, PRB1, HPGD, H2AC19, AKR1A1, RAET1L, FBP1, PLA2G7, ARHGEF18, KLK5, AAGAB, SPRR2D, IFNGR2, SDHA, IL36G, MYO6, OLFM4, ATP12A, SYNJ2BP, KCNIP3, NLRP2, CNTN1, NIPAL4, FILIP1L, LAMA2, CTSC, BCKDHA, NTM, SIN3A, CYP4V2, CDT1, ST3GAL3, PUM3, CALML5, ARPC4, HYAL3, CCNC, GLS, EEF1A1, ST6GALNAC2, HCFC1R1, ANXA11, CDKN1B, MTMR11, GLA, MUC1, GSPT2, WDR1, PRCP, PLGRKT, FZD2, SLC2A3, ARIH2, UQCC5, THEM6, IFITM1, TOP2A, PTPRU, TRAF3IP2, ACLY, RWDD1, MACROH2A1, TRIM47, TWSG1, NEK2, CKLF, GLUD1, CXADR, RAD51AP1, FNBP4, THBS3, H1-0, HMMR, RBBP8, ANXA8L1, MAP2, ASCC3, PRC1, TIMELESS, DCBLD2, ANXA2, AARS1, CASP1, WNT10A, FERRY3, HSPB8, CDC40, SLC37A4, INPP5D, MARF1, CGB8, PRB3, CDC25B, NIBAN1, DNAJB6, SOCS2, MARCKS, PMEPA1, RNASET2, CAVIN3, UIMC1, IRS2, MRPL33, INPP4B, SCD5, CDS1, UBE2C, MACROH2A2, KIF20A, UBE2T, UGT1A6, EIF1AY, GUCA1B, SPSB3, COX7A2, MAP3K7, OLFML2A, TPD52L1, LTBP4, KLK8, RFC4, KRT13, C14orf93, FGFBP1, CEBPD, KANK1, KATNA1, ARHGAP27, SPDYE1, KNTC1, LOX, THBS1, OASL, RAPH1, THOC6, LDOC1
